Gene lists read by software from the paper's tables and supplementary files (Rummagene). Names were converted to human gene symbols, whatever the organism studied; row order is not kept.

Genes (12): ARSA GLA NEU1 GAL3ST1 B4GALT6 UGCG NEU2 UGT8 GBA1 GLB1L GALC GLB1
Column: 12863_2014_103_MOESM1_ESM.docx-0-Gene_Symbol

Paper: PMC4189734
